Gene lists read by software from the paper's tables and supplementary files (Rummagene). Names were converted to human gene symbols, whatever the organism studied; row order is not kept.

Genes (7): C4A, C5, C3, C9, C7, C6, C12orf57
Column: healthcare-11-00366.nxml--Carer_ID
Caption: Caregiver characteristics for those interviewed in the study are presented in **Table 4**  Demographic information for caregivers who were interviewedC3C4C5C6C7C9C10C11C12

Paper: PMC9914672
